Paper: PMC8636717
Gene lists read by software from the paper's tables and supplementary files (Rummagene). Names were converted to human gene symbols, whatever the organism studied; row order is not kept.

Column: DataSheet_1.docx-3-Gene_name
Caption: Taq™ (Takara, Japan) according to the manufacturer’s instructions. The primers used are listed in **Supplementary Table 4**  Click here for additional data file
Genes (12): GAPDH IL21 IL12RB2 CXCL10 RELT CCL3 IL2RA CD70 IFNG CXCL9 LTA CCL3L3
